Paper: PMC9205463
Gene lists read by software from the paper's tables and supplementary files (Rummagene). Names were converted to human gene symbols, whatever the organism studied; row order is not kept.

Column: NIHMS1810679-supplement-4.xlsx-Sheet1-Unnamed_1
Caption: had significantly higher IFN expression and that all three patients had higher STING expression (**Table S3**)
Genes (15): GBP1 IFI44 IFI6 IFIT3 IRF3 IRF7 IRF9 ISG15 ISG20 JAK1 NFKB1 STAT1 STAT2 TBK1 TYK2
